Paper: PMC6167787
Gene lists read by software from the paper's tables and supplementary files (Rummagene). Names were converted to human gene symbols, whatever the organism studied; row order is not kept.

Column: 13058_2018_Article_1046.nxml--Gene
Caption: mRNA expression data of breast tumors in The Cancer Genome Atlas (TCGA) database [30, 3**1**]  Correlated expression of BHLHE40 and its putative targets in breast tumors (The Cancer Genome Atlas)Pearson rCCL3L1CMTM3CMTM7CMTM8CSPG5CTGFEBI3EDN1FGF1FGF13FLT3LGGMFGHBEGFIL11IL12AIL15IL17AIL1AIL25IL32JAG2MDKNAMPTNRTNTFF1TNFSF12VEGFBVEGFC
Genes (28): CCL3L1, CCN2, CMTM3, CMTM7, CMTM8, CSPG5, EBI3, EDN1, FGF1, FGF13, FLT3LG, GMFG, HBEGF, IL11, IL12A, IL15, IL17A, IL1A, IL25, IL32, JAG2, MDK, NAMPT, NRTN, TFF1, TNFSF12, VEGFB, VEGFC
